Paper: PMC11459127 (part 2 of 2)
Gene lists read by software from the paper's tables and supplementary files (Rummagene). Names were converted to human gene symbols, whatever the organism studied; row order is not kept.

Column: pnas.2406837121.sd04.xlsx-Sheet1-JAK_STAT
Genes (383): A2M ACACA ACTR2 ACTR3 ACVR1B ACVRL1 ADAR ADCY2 AKT1 AKT1S1 AP2M1 APOL6 ARF1 ARHGDIA ARID5B ARL4A ARPC3 ATF1 AUTS2 B2M BAK1 BANK1 BATF2 BPGM BST2 BTG1 C1R C1S CAB39 CAB39L CALR CAMK4 CASP1 CASP3 CASP4 CASP7 CASP8 CBL CCL2 CCL5 CCL7 CCR1 CCRL2 CD14 CD274 CD36 CD38 CD40 CD44 CD47 CD69 CD74 CD86 CD9 CDK1 CDK2 CDK4 CDKN1A CDKN1B CFB CFH CFL1 CIITA CLTC CMKLR1 CMPK2 CMTR1 CNP CNTFR CRLF2 CSF1 CSF2 CSF2RA CSF2RB CSF3R CSNK2B CXCL1 CXCL10 CXCL11 CXCL13 CXCL3 CXCL9 CXCR4 DAPP1 DDIT3 DDX60 DHX58 DNTT DUSP3 E2F1 EBI3 ECSIT EGFR EIF2AK2 EIF4E EIF4E3 ELF1 EPSTI1 FAS FASLG FCGR1A FGF17 FGF22 FGF6 FGL2 FPR1 GBP2 GBP4 GBP6 GCH1 GMPR GNA14 GNGT1 GPR18 GRB2 GRK2 GSK3B GZMA HAX1 HELZ2 HERC6 HIF1A HLA-A HLA-B HLA-C HLA-DMA HLA-DQA1 HLA-DRB1 HLA-G HMOX1 HRAS HSP90B1 ICAM1 IDO1 IFI27 IFI30 IFI35 IFI44 IFI44L IFIH1 IFIT1 IFIT2 IFIT3 IFITM1 IFITM2 IFITM3 IFNAR1 IFNAR2 IFNGR1 IFNGR2 IL10RA IL10RB IL12RB1 IL13RA1 IL15 IL15RA IL17RA IL17RB IL18BP IL18R1 IL1B IL1R1 IL1R2 IL2RA IL2RB IL2RG IL3RA IL4 IL4R IL6 IL6ST IL7 IL9R INHBE IRAK4 IRF1 IRF2 IRF4 IRF5 IRF7 IRF8 IRF9 ISG15 ISG20 ISOC1 ITGA4 ITGB3 ITGB7 ITPR2 JAK2 JUN KLRK1 LAMP3 LAP3 LATS2 LCK LCP2 LEPR LGALS3BP LPAR6 LTB LTBR LY6E LYSMD2 MAP2K3 MAP2K6 MAP3K7 MAP3K8 MAPK1 MAPK10 MAPK8 MAPK9 MAPKAP1 MKNK1 MKNK2 MOV10 MT2A MTHFD2 MVB12A MVP MX1 MX2 MYD88 NAMPT NCK1 NCOA3 NCOA7 NFKB1 NFKBIA NFKBIB NGF NLRC5 NMI NOD1 NUB1 NUP93 OAS1 OAS2 OAS3 OASL OGFR OSMR P2RY14 PAK4 PARP12 PARP14 PARP9 PDE4B PDGFC PDK1 PELI1 PF4 PFKP PFN1 PIK3R3 PIK3R5 PIKFYVE PIM1 PIN1 PITX2 PLA2G12A PLA2G2A PLA2G4A PLCB1 PLCG1 PLSCR1 PML PNP PNPT1 PPP1CA PPP2R1B PRKAA2 PRKAG1 PRKAR2A PRKCB PROCR PSMA2 PSMA3 PSMB10 PSMB2 PSMB8 PSMB9 PSME1 PSME2 PTEN PTGS2 PTPN1 PTPN11 PTPN2 PTPN6 RAC1 RAF1 RALB RAPGEF6 RBCK1 REG1A RIGI RIPK1 RIPK2 RIT1 RNF213 RNF31 RPS6KA1 RPS6KA3 RPTOR RSAD2 RTP4 SAMD9 SAMD9L SAMHD1 SECTM1 SELL SELP SERPING1 SFN SLA SLAMF7 SLC25A28 SLC2A1 SMAD2 SOCS1 SOCS3 SOD2 SP110 SPPL2A SQSTM1 SRI SSPN ST3GAL5 ST8SIA4 STAM2 STAT1 STAT2 STAT3 STAT4 TAP1 TAPBP TBK1 TDRD7 TENT5A TGFB1 THEM4 TIAM1 TLR2 TMEM140 TMT1B TNF TNFAIP2 TNFAIP3 TNFAIP6 TNFRSF12A TNFRSF1A TNFRSF1B TNFRSF21 TNFSF10 TOR1B TRAF2 TRAFD1 TRIB3 TRIM14 TRIM21 TRIM25 TRIM26 TRIM5 TSC2 TXNIP TYK2 UBA7 UBE2D3 UBE2L6 UBE2N UPP1 USP18 VAMP5 VAMP8 VAV3 VCAM1 WARS1 XAF1 XCL1 YWHAB ZBP1 ZNFX1

Column: pnas.2406837121.sd04.xlsx-Sheet1-BL1
Genes (456): AACS ABCA12 ABCA8 ACACB ACE2 ACKR1 ACSS3 ACTG2 ACTR3B ACVR1 ADAMDEC1 ADGRA3 ADH1B ADIRF ADRA2A AEBP1 AGO2 AGR2 AHR AK2 AKAP12 AKR1B10 AKR1C1 AKR1C2 AKR1C3 ALAS1 ALCAM ALDH3B2 ALOX15B AMD1 AMIGO2 ANKMY2 ANO1 ANP32E ANXA8L1 APOBEC3A APOBEC3B APOD APOL6 AR ARHGEF9 ARL4A ART3 ASPN AZGP1 BASP1 BCL11A BCL2 BMAL2 BNIP3L BRINP3 BST2 BTBD3 BUB1 C14orf132 C1QTNF3 C1orf115 C4A C4B C8orf33 CA12 CADPS2 CALB2 CAMK2N1 CAPG CCL20 CCL5 CCL8 CD36 CDC42EP1 CDC7 CDH11 CDH3 CDKN2A CES1 CFI CHAF1B CHI3L1 CHI3L2 CHST1 CHST6 CILP CKAP2 CKB CKS1B CKS2 CLCA2 CLDN3 CLDN7 CLDN8 CLEC11A CLIC3 CLMN CLU COBL COL10A1 COL14A1 COL16A1 COL2A1 COL4A5 COL5A1 COL5A2 COL6A3 COMP COXFA4L2 CPA3 CPD CPE CRABP1 CRISPLD2 CROT CRYAB CSGALNACT1 CST3 CST6 CSTA CTPS1 CTSS CX3CR1 CXCL10 CXCL11 CXCL13 CXCL14 CXCL2 CXCL9 CYB5A CYB5R2 CYBRD1 DCLK1 DCN DDAH1 DEK DHRS2 DOK5 DSP DST DTL DUSP1 DUSP4 DUSP6 ECI2 EFEMP1 EFHD1 EFNA4 EFNB2 EFS EGFR EGLN3 EGR1 EGR3 ELAPOR1 ELF5 EN1 EPCAM EPHB3 EPS8 ESRP1 ESRRG F3 FABP4 FBLN5 FBN1 FCER1A FHL1 FKBP1B FKBP5 FLRT2 FLRT3 FMO5 FMOD FOS FOXA1 GABRP GALNT10 GALNT6 GALNT7 GAS6 GBP1 GDF15 GEM GFPT2 GHR GJA1 GPD1L GPR87 GRB14 GUCY1B1 H2AC8 H2BC12L H2BC9 HEATR1 HLA-DQA1 HMGB2 HMGCS2 HOPX HOXB2 HPGD HSD17B2 HTRA1 ID1 ID3 IER3 IFI44 IFI44L IFIH1 IGF1 IGF2 IGFBP4 IGL IL12RB2 IL1R1 IL20RA IL32 ILF2 IMPA2 INHBA INHBB INPP4B IQGAP2 IRX5 ISG15 ITGB5 ITGBL1 ITPKB IVD JCHAIN JMJD4 KCNMA1 KCNN4 KLK7 KRT14 KRT15 KRT19 KRT23 KRT5 KRT6A KYNU LAMB3 LAP3 LAPTM4B LBP LGALS8 LHFPL6 LIMA1 LIMK2 LOXL1 LPAR1 LRRC15 LRRC17 LRRC8B LRRC8D LRRFIP1 LTBP2 LY6D LY6E LYN LYPD3 LYZ MAFF MAGED2 MAOA MAST4 MB MCM10 MCM3 MDC1 MFAP5 MFGE8 MIA MICALL1 MLPH MME MMP2 MPZL2 MRPL15 MSH2 MTSS1 MTUS1 MUC1 MUC16 MUC5B MX1 MXRA8 MYBL1 MYBPC1 MYC MYO1B NDN NDNF NDRG1 NDRG2 NEK2 NET1 NFASC NFIB NID2 NNMT NOTCH1 NOX4 NR2F1 NRIP1 NTAQ1 NTN3 NUAK1 NUDT3 NUDT4 OLFML3 PADI2 PALMD PARM1 PCDH7 PDGFC PDGFD PDGFRL PDLIM4 PEG10 PEG3 PGBD5 PI3 PIK3R1 PIP PLAT PLEKHB1 PLK1 PMEPA1 PMP22 PNMA8A POLDIP3 PON3 POSTN POU2AF1 PRC1 PRKDC PRKX PROM1 PROS1 PRPSAP1 PSD3 PSMB8 PSMB9 PTK2 PTP4A3 PUF60 RAD21 RASGRP1 RGS10 RGS5 ROPN1 RPP25 RSAD2 RSU1 RTP4 S100A1 S100A2 S100A7 S100A8 S100A9 S100P SAP30 SCHIP1 SCNN1A SCRG1 SCRIB SCUBE2 SECTM1 SEMA3C SERHL2 SERPINB5 SERPINB6 SFRP1 SFRP4 SGCE SGK3 SIDT1 SIX3 SLAMF8 SLC1A1 SLC26A2 SLC26A3 SLC29A1 SLC43A3 SLC44A4 SNCAIP SOBP SOD2 SORBS2 SOX10 SOX4 SPARCL1 SPDEF SPHK1 SPOCK1 SPON1 SQLE SRPX ST13 STEAP1 STK3 SYNM TAF2 TAP1 TASOR2 TBL1X TCF4 TCF7L1 TFAP2B TFAP2C TFF3 TFPI2 TGFBI TGFBR3 THBS4 TM4SF1 TMC5 TMEM158 TMEM45A TMPRSS2 TMSB15B TNFSF10 TNIK TOX3 TP53BP2 TP63 TPD52 TPSAB1 TPSB2 TPX2 TRAK2 TRIM2 TRIM29 TRIM68 TRPS1 TSPAN8 TSPYL5 TTYH1 TWIST1 TYMS UBD UGP2 UGT2B28 UGT8 USP1 VCAN VGLL1 VTCN1 WLS ZBED4 ZBTB10 ZBTB16 ZCCHC24 ZFAND1 ZHX2 ZIC1 ZNF239 ZNF423 ZNF432

Column: pnas.2406837121.sd04.xlsx-Sheet1-BL2
Genes (271): A2M ACTG2 ACTR3B ADGRG2 ADH1B ADM AEBP1 AHNAK2 AKAP1 AKR1C3 ALOX15B ALOX5 AMIGO2 ANXA1 ANXA8L1 APOD ARHGEF9 ART3 ASPN ATP2A3 BCL11A BCL2A1 BHLHE40 BMAL2 BRINP3 CA12 CAMK2N1 CAV1 CAV2 CCL19 CD79A CDH3 CDKN2A CEP15 CFB CFH CHPT1 CKAP2 CLCA2 CLMN COBL COL10A1 COL11A1 COL1A1 COL1A2 COL2A1 COL3A1 COL4A5 COL5A1 COL5A2 COL9A3 CPE CRISPLD2 CRYAB CST6 CSTA CTSC CTSK CXCL1 CXCL12 CXCR4 DACT1 DCN DHCR24 DHRS2 DRC9 DSC3 DSE DYNLT3 E2F5 EFHD1 EGFL6 EGFR ELAPOR1 ELF4 ELF5 EN1 ENPP1 ENTREP1 ERO1A ESRRG F3 FABP7 FAM117A FAP FBLN1 FHL2 FILIP1L FKBP5 FOSL2 FXYD6 GALNT10 GALNT2 GATA3 GBP2 GHR GJA1 GNG12 GPM6B GPR87 GPRC5A GRB14 GREM1 H1-2 H2AC8 H2BC12L H4C8 HLA-DQB1 HMGCS2 HSPB1 HTRA1 ID1 ID3 IER3 IFI27 IFI44 IFIT1 IFNGR1 IGF2BP2 IGL IL12RB2 INHBA ITPKB IVD JAG1 KCNK5 KLK11 KLK7 KRT14 KRT15 KRT16 KRT17 KRT19 KRT23 KRT5 KRT6A KRT6B LBP LOX LOXL1 LOXL2 LRRC15 LTF LUM LYPD3 MAF MALL MARCO MEF2C MFAP5 MFGE8 MIA MMP11 MMP2 MPZL2 MS4A1 MUC16 MUC5B MX1 MXRA5 MYBL1 MYBPC1 MYOF NDRG2 NFE2L3 NFIB NNMT NPY1R NR2F2 NRIP1 NTN3 NUAK1 OSBPL1A P2RY2 P4HA2 PADI2 PALMD PEG10 PEG3 PFKP PI3 PLAT PLEKHB1 PLP2 PLS3 PLSCR1 PON3 POSTN POU2AF1 PPIC PRELP PRKAR2B PRPSAP1 PTPRG PXDN PYCARD RAB31 RAI14 RARRES1 RARRES2 RASGRP1 RHBDL2 RHNO1 RIN2 ROPN1 RSAD2 S100A1 S100A10 S100A11 S100A14 S100A2 S100A6 S100A7 S100A8 S100A9 S100B S100P SCARB1 SCNN1A SCRG1 SDC1 SEMA3C SERHL2 SERPINB1 SERPINB3 SERPINB5 SFN SFRP1 SGCE SGK3 SIX3 SLC1A4 SLC24A3 SLC26A2 SLC29A1 SLC2A10 SORBS2 SOX10 SPARC SPDEF SPIB SPON1 STEAP1 SYNM TFAP2B TGFBI TGFBR3 THBS2 TMEM45A TNFRSF17 TNFSF10 TOX3 TRIM16 TRPS1 TSPAN8 TTYH1 TUBA4A TUBB6 TUSC3 UGT2B28 UGT8 VASH2 VAV3 VGLL1 WIF1 WLS WWP2 XBP1 ZBTB10 ZBTB16 ZIC1

Column: pnas.2406837121.sd04.xlsx-Sheet1-LAR
Genes (1186): A2M AACS ABAT ABCA12 ABCB6 ABCC2 ABCC3 ABCC6 ABHD11 ABHD6 ABLIM3 ACAA1 ACACA ACAD8 ACADL ACADM ACE2 ACOT2 ACOX2 ACOX3 ACP3 ACP5 ACSF2 ACSL1 ACSL3 ACSM1 ACSS3 ACTG2 ACTR1A ACY1 ADA2 ADAMDEC1 ADAR ADD3 ADGRA3 ADH1C ADIRF ADRA2A AEBP1 AFF1 AGA AGO2 AGR2 AHCY AHNAK AHNAK2 AHR AIFM1 AIM2 AK2 AKAP12 AKR1A1 AKR1B10 AKR1C1 AKR1C2 AKR1C3 AKR1D1 AKR7A3 AKT1 ALCAM ALDH2 ALDH3B2 ALDH4A1 ALDH6A1 ALDOA ALG8 ALOX15B ALPK3 AMACR AMD1 AMDHD2 ANG ANKMY2 ANO10 ANP32B ANP32E ANXA4 ANXA8L1 AOPEP AP1M2 AP2S1 AP3D1 APBB2 APEH APH1B APLP2 APMAP APOBEC3A APOBEC3B APOD APOL6 APP APPL2 AQP3 AR ARFIP1 ARFIP2 ARHGAP32 ARHGAP8 ARHGEF10 ARHGEF2 ARHGEF9 ARL4A ARMCX2 ARMCX5 ARSA ART3 ASL ASPH ASPN ATG4A ATOX1 ATP2A3 ATP2C2 ATP6V0C ATP6V0D1 ATP6V0E1 ATP6V1G1 ATP7A ATP8A1 AZGP1 BATF BCL2A1 BCL2L1 BIK BIRC3 BLVRA BLVRB BMAL2 BMERB1 BRINP3 BSCL2 BTBD3 BYSL BZW1 C1QTNF3 C1orf115 C4A C4B CA12 CAB39 CAB39L CACFD1 CADPS2 CALB2 CAMK2N1 CAND2 CASD1 CASP1 CASP6 CASP8 CATSPERB CBR4 CCL19 CCL5 CCL8 CCNG1 CCNO CCPG1 CCRL2 CD14 CD36 CD99 CDC50B CDH1 CDH11 CDH3 CDK18 CDK19 CDK2AP1 CDK5RAP1 CDKN2A CEBPB CELSR2 CELSR3 CEP15 CERS4 CERS6 CERT1 CES1 CES3 CFB CHI3L1 CHI3L2 CHMP2A CHPT1 CHRM3 CHST1 CHST15 CHST3 CHST6 CIAO3 CIB1 CILP CIRBP CKS1B CLCA2 CLDN1 CLDN3 CLDN7 CLDN8 CLIC3 CLMN CLN3 CLU CNTNAP2 COL10A1 COL11A1 COL13A1 COL1A1 COL1A2 COL2A1 COL3A1 COL4A5 COL5A1 COL5A2 COL6A3 COL9A2 COL9A3 COMP COMT COPS8 COQ10B COQ4 COQ6 CORO1B COX16 CPA3 CPD CPE CPQ CRABP1 CRADD CRAT CREB3L1 CREBL2 CRLF3 CROT CRYAB CRYL1 CSGALNACT1 CST6 CSTA CTBS CTNNA2 CTNNAL1 CTPS1 CTSK CTSO CTTN CUX2 CXCL1 CXCL10 CXCL11 CXCL2 CXCL9 CYB561 CYB561D2 CYB5A CYB5R1 CYB5R2 CYBA CYBRD1 CYP26B1 CYP2J2 CYP4F8 CYP51A1 DALRD3 DAP DBI DCLRE1C DCN DCXR DDC DDRGK1 DDX60 DEK DGKD DGLUCY DHCR24 DHRS12 DHRS2 DHRS4 DIO2 DIPK1A DLG3 DLX5 DNAJA1 DNAJB9 DNAJC15 DNMBP DNMT1 DOK5 DPP3 DPT DPYSL2 DRC9 DSG2 DSP DSTN DTL DUSP10 DUSP4 DUSP5 DUSP6 DYNC1I1 DYNLT3 E2F5 EAF2 ECHDC2 ECI2 EDNRA EFCAB11 EFHD1 EFNA3 EGFL6 EGFR EGLN3 EHBP1 EIF2AK2 EIF2B4 ELAPOR1 ELF5 ELOVL5 EMP2 EN1 ENO2 ENPP1 ENTPD5 EOGT EPB41L4A EPHB3 ERAP2 ERBB2 ERG28 ERO1A ERO1B ESRP2 ESRRG ETFA ETFB ETFDH ETHE1 ETNK2 ETV5 F2RL1 FABP4 FABP7 FAH FAIM2 FAM111A FAM171A1 FAM174B FAM234B FAP FAR2 FASN FAT1 FBLN1 FBN1 FBP1 FBXO17 FBXW2 FCHSD2 FDFT1 FEM1C FGFR4 FHOD1 FILIP1L FKBP5 FLNA FLRT3 FMO4 FMO5 FOXA1 FOXC1 FUT3 FUT8 FXYD6 FYCO1 FYN FZD4 G3BP2 G6PD GAB2 GABRP GADD45G GALC GALE GALNT10 GALNT6 GALNT7 GAMT GASK1B GATA2 GATA3 GBP1 GCC2 GCHFR GDE1 GDF15 GFER GGCT GGCX GGT1 GGTLC1 GGTLC3 GHR GJB1 GLUD1 GLUL GM2A GMPPA GMPPB GNA14 GNG12 GNLY GNMT GNS GOLGA5 GOT1 GPATCH2 GPD1L GPR137B GPR161 GPR18 GPRC5A GPRC5C GPX4 GPX7 GRB14 GREM1 GRP GSE1 GSR GSS GSTZ1 GTF2A1L GTF2E2 GUSB GZMB H1-2 H2AC8 H4C8 HAAO HACD3 HACL2 HCK HDAC5 HDGF HDGFL3 HEATR1 HECTD3 HERC3 HERC5 HERC6 HERPUD1 HGD HILPDA HLA-A HLA-B HLA-C HLA-DOB HLA-DQA1 HLA-F HLA-G HMGCR HMGCS2 HMGN4 HMOX2 HNMT HOPX HOXB2 HOXC10 HOXC11 HOXC6 HPD HPGD HPX HSD17B11 HSD17B2 HSD17B4 HSD17B6 HSDL2 HSPA2 HSPB1 HTRA1 HYPK ICA1 ICAM1 ICAM2 ICAM3 ID4 IDE IDH1 IDH2 IDI1 IDO1 IFI16 IFI27 IFI44 IFI44L IFIH1 IFIT1 IFIT2 IFIT3 IFIT5 IFITM1 IFT46 IGBP1 IGF2BP2 IL12RB2 IL13RA1 IL1R1 IL20RA IL27RA IL32 IL7R ILF2 IMPA2 INHBB INPP4B INSIG2 IQCE IQGAP2 IRF1 IRX5 ISG15 ISOC1 ITGB5 ITGBL1 ITM2A ITPKB ITPR1 JCHAIN KANK2 KAT6B KCNE4 KCNK1 KCNK5 KCNMA1 KCNS3 KDM4B KDM6A KHDRBS3 KIAA0040 KIAA0232 KIF13B KLF5 KLF9 KLHDC2 KLHL2 KMO KRT10 KRT14 KRT15 KRT16 KRT17 KRT18 KRT19 KRT23 KRT5 KRT6A KRT6B KRT7 KRT8 KYNU LAMB3 LAMP3 LAMP5 LAP3 LAPTM4B LASP1 LBP LDLRAP1 LGALS1 LGALS3BP LGALS8 LIMA1 LIMCH1 LIN7A LMAN2 LRBA LRIG1 LRP10 LRP6 LRP8 LRRC15 LRRC17 LRRC31 LRRC8D LRRFIP1 LSM14A LTB LTF LUM LY6E LY75 LYN LYPD3 LYPLA1 MAB21L4 MACF1 MAGED2 MAGED4B MAGEF1 MALL MALT1 MAN1C1 MAN2B2 MAOA MAP2K6 MAP3K5 MAPK10 MAPT MARCKS MARCO MAT2A MB MBOAT2 MCCC1 MCCC2 MCM10 MCM3 MCM7 MDC1 MEF2A MEGF9 MEIS1 MELK METRN MEX3C MFAP2 MFAP5 MFGE8 MGLL MGST2 MIA MICAL1 MICAL2 MICALL1 MICB MIPEP MKNK2 MLH1 MLPH MMP2 MMP7 MOB3B MORC4 MPC2 MPHOSPH6 MREG MRPL40 MSH2 MSMB MSMO1 MSRB1 MST1R MSX2 MTA1 MTARC2 MTSS1 MTUS1 MUC1 MVK MX1 MX2 MXD4 MXRA7 MXRA8 MYBL1 MYBPC1 MYC MYCBP2 MYDGF MYH10 MYLIP MYO1B MYO5C N4BP2L1 NAAA NAGK NALF2 NAMPT NANS NAPA NAT1 NAT2 NCK1 NCOA1 NDNF NDRG2 NDRG3 NDUFAF1 NEDD4 NEIL1 NEK2 NET1 NFE2L3 NFIB NFIC NFKBIE NHERF1 NOTCH1 NPDC1 NPY1R NQO1 NR2F1 NR2F6 NRIP1 NSDHL NT5DC2 NTAN1 NTAQ1 NUCB2 NUDT4 NUDT9 NUP153 NUP62 OAS2 OASL OAZ3 OCEL1 OLFML3 OMD OPN3 OPTN ORMDL2 OXR1 P2RY2 P3H4 P4HA1 PALM2AKAP2 PAM PAPSS1 PAPSS2 PARP8 PCCA PCDH7 PCDHA12 PCDHGC3 PCK2 PCLO PCSK6 PCYOX1 PDE4B PDGFC PDIA5 PDLIM1 PDLIM4 PDXDC1 PDZRN3 PECAM1 PEG10 PEG3 PELI1 PEX11A PFKP PGAP6 PGBD5 PGC PGRMC2 PHKB PIAS1 PIGB PIGG PIGH PIGV PIK3CD PIK3R1 PIP PIP4K2C PITPNC1 PJA2 PLAAT2 PLAAT4 PLAC8 PLAT PLCG2 PLEKHA6 PLEKHO1 PLIN3 PLK1 PLOD3 PLPP3 PLS3 PLSCR1 PLXNA1 PMEPA1 PNKP PNMA1 PNMA8A PNPLA4 POF1B POGK POLR2F PON2 PON3 POR POSTN POU2AF1 PPCS PPEF1 PPFIA3 PPIC PPM1J PPP2CA PRC1 PRCC PRF1 PRKACB PRKAG1 PRKAR2B PRKCH PRKX PRLR PROM1 PROS1 PRPF3 PRPSAP1 PRR13 PRR15L PRSS23 PSD4 PSMB9 PSMD5 PTDSS1 PTGER4 PTK6 PTP4A3 PUF60 PUM3 PUS7 PXMP4 PXN PYCARD QPRT RAB11FIP1 RAB17 RAB3B RAB5B RABEP2 RAD21 RAD50 RAI14 RAI2 RALB RALBP1 RANBP1 RARRES1 RASGRP1 RASSF2 RASSF4 RBM47 RBMS1 RCL1 RCN2 REEP5 RER1 RERE RESF1 RETSAT RFX5 RGPD5 RGS10 RGS5 RHBDF2 RHBDL2 RHOB RHOH RIGI RNASE4 RND1 RNF103 RNF11 RNF138 RNF141 RNF170 RNF39 RNPEP ROPN1 RPL36AL RREB1 RSAD2 RSU1 RTN2 RTP4 RUBCNL RUNX1T1 RUNX3 S100A1 S100A13 S100A14 S100A2 S100A6 S100A7 S100A8 S100A9 S100B SAR1B SARAF SATB1 SC5D SCAMP4 SCAND1 SCAP SCARB1 SCARB2 SCD SCHIP1 SCNN1A SCP2 SCRG1 SCRIB SCUBE2 SDC1 SDC2 SEC16A SEC23B SEC24A SECISBP2L SECTM1 SEH1L SEL1L SELENOP SELL SEMA3C SEMA4D SEMA5A SEPHS2 SERF2 SERHL2 SERPINB5 SERPINE2 SESN1 SETD3 SFN SFRP1 SFRP4 SFT2D2 SGCE SGMS1 SGPP1 SH3BP4 SHC2 SHTN1 SIDT1 SIGLEC15 SIL1 SINHCAF SIX3 SLC15A2 SLC19A2 SLC1A1 SLC1A4 SLC22A5 SLC24A3 SLC25A32 SLC25A4 SLC26A2 SLC26A3 SLC26A6 SLC29A1 SLC2A10 SLC37A1 SLC38A1 SLC38A2 SLC43A3 SLC44A4 SLC46A3 SLC49A3 SLC67A1 SLC7A8 SLC9A1 SLC9D1 SLCO2A1 SMCHD1 SMPD1 SMPDL3A SMUG1 SNAP23 SNRPA1 SNRPD1 SNRPN SNURF SOBP SOCS2 SOCS5 SOD2 SORD SOX10 SOX4 SOX9 SPARC SPARCL1 SPATA2 SPDEF SPEG SPG11 SPIB SPOCK1 SPON1 SPR SPRED2 SPTLC2 SQOR SRD5A1 SRD5A3 SREBF1 ST6GAL1 STAP2 STAT1 STEAP4 STN1 STYK1 STYXL1 SULT1C2 SULT2B1 SUOX SWAP70 SYBU SYNC SYNGR2 SYNM SYTL2 TACC1 TAF10 TAP1 TAP2 TAPBP TARBP1 TARBP2 TARP TASOR2 TAX1BP1 TBC1D16 TBC1D30 TBC1D8 TBC1D9 TCEAL1 TCF7L1 TCF7L2 TCTA TCTN3 TDRD1 TEX264 TFAP2A TFAP2B TFAP2C TFCP2L1 TFF3 TGFB3 TGFBR3 THEMIS2 THUMPD1 TIMP3 TIPARP TK2 TKFC TLE4 TLR1 TM4SF1 TM7SF2 TM9SF1 TM9SF3 TMBIM4 TMBIM6 TMC5 TMED3 TMEM131 TMEM134 TMEM135 TMEM158 TMEM184C TMEM268 TMEM33 TMEM41B TMEM62 TMPRSS11E TMSB15A TMSB15B TMT1A TNFAIP2 TNFAIP3 TNFSF10 TNFSF13 TNIK TOMM20 TOX3 TP53BP2 TPCN1 TPD52 TPM2 TPSAB1 TPSB2 TPX2 TRAK2 TRD TRDMT1 TRIM2 TRIM29 TRIM3 TRIM34 TRIM36 TRIM62 TRIM68 TRIP11 TRMT11 TRPM4 TRPS1 TRPV6 TSC22D1 TSC22D3 TSKU TSPAN1 TSPAN13 TSPAN15 TSPAN31 TSPAN8 TST TTC39A TTYH1 TUBA1A TUBB6 TYMS UBD UBE2L6 UBL3 UBXN8 UCK2 UCP2 UGCG UGDH UGT2B28 UGT8 UNG UQCRQ URB2 USP1 USP18 USP3 USP47 VAMP8 VASH2 VAV3 VCAN VEGFC VGLL1 VIM VIPR1 VPS35L VPS37C VPS72 VTCN1 WARS1 WASHC4 WDFY3 WFS1 WLS WSB2 WWC1 WWC2 WWC3 WWP1 WWTR1 XAF1 XBP1 YEATS2 YIPF1 YKT6 ZBTB16 ZCCHC24 ZDHHC3 ZFYVE16 ZMYM6 ZMYND8 ZNF267 ZNF292 ZNF350 ZNF432 ZNF532 ZNF557 ZNF652 ZNF91 ZSCAN31
